Paper: PMC9297641 (part 14 of 92)
Source: Rummagene, which extracts columns of genes from supplementary tables. Genes are given as human symbols even where the study used another organism, and not in the table's order.

Column: 12920_2022_1306_MOESM3_ESM.xlsx-GO_gene_sets_used_in_the_GSEA-Unnamed_49
Caption: Additional file 3. GO and KEGG gene sets used in the GSEA
Genes (2198): SLC38A2, NOS1, SS18, BRF1, SLC25A13, PCK2, ARRB1, GRIN2B, RPS7, KCNB1, RIC8A, HTR2A, TGFB1, POU2AF1, COMMD1, BTC, GPC4, RLF, DRC2, GNAS, GNB4, EXOSC3, OPN3, ZFP36L1, DOCK2, ADD3, KCNG2, HPS1, HSPA2, CD99L2, TP53, IL13RA1, AHSG, NF2, LIMK1, IDH2, EPHX2, NAP1L2, ASCC1, FLT3LG, DBN1, NR2E1, DMGDH, PTEN, SLC30A10, UPF3B, GFPT1, CPAMD8, PIGV, ITGA7, POLR2C, STX10, NLGN2, CACNG4, CNOT6, NPTN, ARX, MMAA, FLI1, DOCK11, PLK1, RFXANK, AMPH, UBIAD1, CDC6, ERCC1, DUOX1, SEMA3A, ACVR1, CWF19L1, SULT2B1, EZH2, FHL2, POLR1A, PYCR2, ATP2B1, TNF, COL6A2, BCHE, GMNN, PTPN11, CTTN, SERPING1, CIITA, CCR7, SMCHD1, PEX1, GSTP1, HSP90B1, POGZ, HMGCS2, LAMA2, LNPEP, LRRC32, AUTS2, HMGB1, TRIM37, TACR3, PEX5, STXBP3, ALDH18A1, TRPC6, UCK2, DGCR2, SHMT2, CYP2E1, EPHB4, BTRC, CRK, PRKACB, PIF1, HLA-DRA, PLK4, PIK3CG, ZAP70, ATF4, MVK, FABP1, MTA3, FCGR2B, NEBL, OR1L4, MTNR1B, AP1S2, HRAS, TRIT1, IL7R, WNT3, LDLRAD3, SNAP25, ANXA3, MAPK15, WWOX, SMURF2, VTI1A, KIF11, CLDN1, VKORC1L1, LAMP1, IL5, SMPD2, WDR35, CLDN4, LZTS2, WDR6, HGD, POLR3A, CHMP2B, STAM, TF, DLG3, NEU1, ADH5, TRIM21, CYP4A11, DAZAP2, FANCD2, CEP192, ENG, OAZ3, ROPN1L, FBXW11, SOS2, ROCK2, HOXD13, ACAT1, CORO1C, WDR81, ESR1, ABCA5, GDF5, DYNC2LI1, DNM2, GSK3B, CD5, LHX4, BAMBI, BMPR2, DIABLO, DDX41, NDUFV2, CD22, MYBPH, CSTF3, SHC1, PLA2G4A, RNASEL, NIT1, HK1, ZBTB1, EXOC8, EPS15, LIG4, PLAA, CMTM8, PTN, NDUFB3, PLA2G2A, COG3, TNFSF18, STK36, UBE2O, NLGN1, MCOLN2, VAMP1, WNT10A, TUBB3, HIRA, PLCG2, MYF6, PPP1CC, SFRP2, ARHGEF2, SMARCAL1, NDUFV1, CMA1, CHST11, RAF1, PRTN3, TLR4, ZMYND8, ALDH7A1, GNAQ, SCRIB, CABIN1, MUC5B, ARL3, SRF, NRG1, FKBP1B, USP51, F2R, ERCC2, PRDM5, CRABP2, NDUFS2, YWHAE, ADRA1A, LMX1B, LRP1, BSCL2, AZGP1, CLEC4G, PDPR, ZNF675, SOX10, HSPE1, TDRD9, SON, PYHIN1, DPH1, ALDH6A1, SH2D1A, ASH1L, BBS7, B3GALT1, AGXT, CYLC2, MFAP5, SEMA4A, RPS28, CRKL, OAT, COQ2, OPA1, LTBP3, CD1A, LDLR, SLC8A1, HAX1, TBL1X, CD86, MAN2B1, TCF15, BNIP3, CCND1, HSF1, FOLH1, SHOC2, B3GNT6, LRP5, F5, NKX3-1, ZDHHC20, FBXO7, IL27RA, HCN4, RPL27A, GTF2H4, DBI, SSR4, AP4M1, NFIB, TRIO, MAPK1, ERGIC1, LRRK2, SMAD2, SLC29A3, PTTG1IP, PLXDC1, QNG1, FRG1, ALKBH2, SLC9A3, CENPH, KIF2C, HLA-DRB4, PPARGC1B, FXYD2, ATIC, DUSP7, ABCA2, HLA-DQB2, IL12A, COG4, COL4A1, LAPTM5, GPX1, PLA2G10, KPNA6, FANCB, APP, STMN2, EDN1, ERCC4, EIF2AK4, CASP1, CRYBB2, SCARB2, CSNK2A2, TAF1, RDH11, RPA2, ADORA1, NR4A2, DHRS3, ELOVL5, CBLB, CHN2, TMUB2, IL23A, LIF, SLC25A31, GMPPB, TRPV2, ASCL1, SETMAR, SACM1L, PENK, CBFA2T2, SMARCB1, NIPBL, GREM1, SPHK2, CYP27A1, ADCY4, CLCF1, SLC3A2, PSMA6, RPS6KB1, IDH1, COL11A2, EDAR, EEF1A2, RPL15, MAP3K7, TCP1, SF3B2, BMF, BAD, HOXC4, COXFA4, CHST13, GSC, NUP88, POMT2, NIN, PRELID1, SLC2A1, SHMT1, CAV2, PTGFR, ABCG1, MSH6, FBLN5, ACVR1B, OGG1, TNRC6C, GEMIN4, PRAME, MEF2C, TSC1, STIL, PDZK1, RIPK1, DYRK1A, CNKSR3, KRT26, S100P, BLM, DAB2, DDX6, LMNB2, RPS21, CLTC, GJB3, DCTN5, BIRC2, TNRC6A, PER1, ARID1B, GPC3, ANKRD6, TPP2, KCNJ5, UCHL3, RUNX1, TYRO3, FTL, HAP1, MYO1C, LRRC8A, PRICKLE1, PDE6D, IL2RA, FYCO1, NAPG, CCNK, SOD1, GNRH1, NUP62, MAPK3, RGPD2, FIBP, MR1, STAT5B, PSMC5, PKHD1, PRKCH, EIF2S3, HTR6, ATP11B, LHX6, MRPL45, GRN, KIF5A, FGFRL1, RAD21, THOC1, DES, ECD, SDHB, BCL6, KLRC4, OR9I1, REPS1, GSTZ1, BAZ1B, SYT9, ANXA6, SLC25A19, AKT1, TREX1, CAPN3, ANAPC7, SPATA2, PTRH2, PTPRG, DDIT3, ZCCHC3, ING1, ABCB9, RANGAP1, SAMD9, CNGA3, RPS27, CLCN4, PPP3CA, APC, GTF2IRD1, DUSP23, GALNT2, FGR, TNFSF12, ITGB8, ATP6AP1, COX7A1, PRPF19, P2RX5, SYT8, HELLS, ANKRD17, SKAP1, SRC, MRPS23, NPR2, RIN2, KNDC1, HMOX2, ATRX, DCN, PKN2, DAD1, MYO1E, IFI16, HMOX1, IL17RC, INVS, BRCA2, PAFAH1B1, TESK1, HLA-E, BMP6, CRADD, TBCE, DDX18, SPO11, FANCA, KRTAP10-5, GABARAP, KBTBD2, PCP2, CTR9, EFTUD2, ABCC2, SLC12A2, OTUB1, ARMC5, MYH11, ETS1, LHX1, TBX6, LRBA, EIF2AK2, PEX13, HCFC1, QPCT, POLR2D, AGER, NAGA, TAPBP, AVP, MTPN, SMAD4, AAK1, ATP6V1D, NR1I2, CUL3, ADRA2A, APOBEC3F, DGAT1, SYT5, GTF2F1, TBL2, NOTCH1, PSAP, XRCC2, CITED2, UHMK1, RRS1, HYAL3, OCRL, MAD2L2, LMNA, IFNGR1, TMEM17, DDB1, FTO, RAB3GAP1, RAD17, TK2, FTH1, CANX, PPP2R5C, PCDHB14, PMPCA, CAMK1D, PRKDC, ERBB3, RGS4, CLIC3, GLMN, KIF25, ABCD4, AKR1C3, AGA, SMG5, AP2A2, HMBS, ANAPC2, LEP, CDC42BPA, CCL21, TXNL4A, HPRT1, CA6, AMD1, KLKB1, TTL, CDC50A, CLDN18, PTK2, MECP2, CNR1, LSM14B, FCN1, RDH10, AHI1, IL10, LPL, RARB, KLRK1, CD79B, PPP2R1A, LMAN2L, POMGNT1, GAA, OR2T12, YY1, SLC44A1, MED12, KDR, TARDBP, FANCM, P2RX7, LZTFL1, APOA1, YWHAQ, GLI1, CYP7A1, PKP2, SNX14, RASA1, RIOK1, NANOS2, RREB1, HERC2, CPT1B, CYP27B1, ITGA2B, NCF4, AQP1, TFDP1, CXCL6, NEDD4, CHMP4B, TMEM67, UTP20, RPS26, DPEP1, NDUFA12, CBX8, MYBPC3, YTHDF2, GNL3L, SYT12, PPARA, CABP4, BLOC1S1, RHOB, CDKN1C, PRKAA1, PPP1R12A, UBQLN2, HLA-C, ERLIN2, BCORL1, SYT7, ACP6, KCND3, ITIH1, RB1, SDC3, GTPBP3, NCF2, LAMA5, SOX4, SLC1A7, HAAO, CD209, SIN3A, SV2A, CCND2, LDLRAP1, MAPT, PSMA8, DCTN1, TNNC2, ABCC6, EPB41L2, INSR, KCNJ16, GRINA, GDF3, PIGN, PLS1, DPP4, DUSP21, IFNW1, PAX2, SCTR, GNA11, PCNA, HIF1A, TRPV4, B4GALT6, PTCH2, CDT1, HSD17B1, CHAT, PAN3, COPS4, ATXN1, TSEN54, HTRA1, TMF1, SLC39A14, CLDN5, NDUFB11, RAB11A, TGFBR1, PLTP, DPYSL2, SETDB2, NTRK3, TCF4, PCGF1, EPM2A, HIP1R, MAST3, HBA2, TCF7L2, HORMAD1, PAX8, MKS1, MMP9, SLC30A1, CBL, MCM3AP, ARV1, SULF2, ICOS, ANAPC4, SLC7A10, HSPA4, SOD2, DEK, MYOD1, DNAL1, FOXM1, SLC22A4, RAB12, EDA, P2RX4, CTNS, SPTBN4, PDK1, NPPC, NCOA6, ADD2, NDUFS8, COL17A1, CLEC4D, SPG7, GATA1, USP36, PSMC3, TNR, ADAMTS13, SLC22A17, APOC2, ATR, SUCLG1, ALS2, AXIN1, ATP2A2, SLC36A4, UBE2T, S100A10, XRCC5, TMTC2, CPA3, FUT7, ACTL6A, CLASP2, TACSTD2, NELL1, POLE, VCP, HLA-B, COL19A1, PTPRC, RTN4, CHRNA2, PSEN1, G6PC1, NFIA, ERC1, FANCF, PODN, AP3D1, KIF7, AP3B1, MTX2, COL9A1, ATP6V1A, GAL, SLC8A2, AURKB, TLR1, AGMAT, MNAT1, ELAVL1, SLC35C1, FOXF2, NDEL1, HDLBP, ARL2BP, PITX2, CBS, EPHA8, SEMA5A, CTNNA1, SYT11, WNT10B, B2M, PYCARD, YWHAZ, SAMD11, RICTOR, ANXA1, CYP21A2, ERCC8, SLC9A1, LIPC, DGKQ, HSPD1, GMPR2, CLCN7, CDC26, BFAR, RIT1, ACTN4, DVL3, THBS1, CFHR1, MDH2, SHH, SNAP23, LYN, SATB2, POLH, ALAS2, LRSAM1, HAVCR2, ADORA2A, LARP1, DYNC1I2, PI16, RPS29, PATZ1, AHCY, MTO1, SEMA3E, ZWILCH, UNC13A, NGFR, CDK5R1, DUSP1, LAMP2, ARPC1B, UNC5CL, DRD5, KIF23, EIF2S1, HBG2, BMP5, MYL6, ROM1, RPL38, JAK1, MBD3, SFRP1, TMSB4X, NFE2L2, GSTM3, RRM2B, ENY2, MRPL35, PEX3, RET, SNCA, PPP1R15B, PRKRA, CXCL10, TPSAB1, NEK2, HLA-DPA1, SDHD, ALKBH5, FBXO38, RPL23A, TGFBR3, ST8SIA4, PAK3, ALMS1, GPR35, TBX21, KLF4, CYP19A1, TXNRD1, IDUA, CD84, GRK4, RAB21, ATP7B, ZCCHC8, RNF169, NSUN5, BRIP1, SFTPC, UNC5B, KCNQ2, SMARCA4, KIT, ETS2, GDF9, FKBP10, PPA2, PSMA3, EHD4, INA, GDNF, TLE2, SPTBN5, WIPI2, PRNP, ATP6V1B2, GSTO1, EIF4E3, DNMT3A, HES5, TAOK1, LIPE, CARD11, SURF1, KRT18, EME2, MAP2K4, UHRF2, ATP1A1, DHX40, ZMYND10, WDR1, CPSF3, CLIC2, NUDT15, PRKCZ, RFWD3, CLSTN1, KCNJ8, OR5AR1, SYK, STAC3, EPHA4, RERE, RDH12, SAMHD1, HLA-DQA2, GTF2B, COL2A1, RPL29, SEMA4C, SLC18A1, SYNJ1, ITGAV, SPRED3, ACBD5, IL1RAP, CPSF1, RCC2, FRAS1, GFM2, ABCC11, MCOLN3, EVI2B, PDCD4, TBX20, EEF2K, SCMH1, PRRT2, CYB5A, TAF3, SRFBP1, DHX36, PLXND1, NFKBIE, HECW2, NPR1, CDC23, MAP1B, DNAH1, MAP2, HYAL2, POR, RAB14, GPD1L, PML, TSPO, TBCD, SCO2, UBR1, DNAJC11, KCNA1, IRF6, FBXW7, CHEK2, SRI, ITLN1, IGFBP6, GUSB, GNL1, MED4, MYO1B, PARS2, TEK, CHI3L1, DPY19L2, RLN2, PRKCG, LUZP1, TPR, CSH2, FOS, MAP4K4, TGIF1, VIM, CLIC6, HLA-DRB5, UQCRFS1, EN2, FAM111A, KCNAB2, DHCR7, TMEM107, STAT3, RHOT1, EXOSC10, NSDHL, HMBOX1, GK, NRCAM, ITGB2, ADAMTS16, TNFRSF21, TRAPPC1, GRIN1, ITPR1, FIS1, SMO, NEFH, CTDP1, RABL3, RAB3D, CFAP418, REST, SLC13A1, FGA, TRIOBP, NME1, WNT1, HOXD3, RUVBL1, RPS27A, MLH3, PDE9A, FBP1, NUDT5, MAN1B1, EID2B, BCL2A1, MLKL, TIMM22, MDK, SCARB1, DOCK8, TRIM65, NLRP3, BRD4, LPIN2, MMP8, RORA, TNFRSF1A, GDI1, AP3S1, FHIT, PDHA1, SETD4, POLD2, TBXAS1, DIAPH2, BSG, HESX1, GUCA1C, NUMB, HHEX, ARG1, NOL12, PRKCQ, VHL, POLR3B, CHMP5, NTRK2, PRKAR1A, SMPD3, PSMD8, SPTAN1, ABCC1, CNOT3, IFT172, FOLR2, CRMP1, SLITRK4, PTPN18, ECT2, ZFPM1, COL1A1, EIF2AK3, NUP107, PARD6A, ARC, IGF1, ITGB5, MEGF9, ENPP4, PTPRN, COX5A, HEXA, GRIP2, SNRPD3, GTPBP4, SLC20A2, NDUFAF1, LTA4H, PDPK1, LGALS3, ATP6V1C1, MAP2K1, VPS18, PTK2B, BCL11B, NUP93, BAHD1, NUP133, CSK, DYRK3, HDAC1, LSR, BMP2, NOL3, ADIPOQ, PRKCE, STAC2, ISCA1, BACH1, MAZ, CHRNB1, SYP, HLA-G, PIP5KL1, PLN, NLE1, TNFSF4, MTMR9, MTAP, CYP2S1, HCN1, PRDM14, NTSR1, RPL26, FOXP1, RFT1, RUFY3, MYOT, SLC22A5, GML, CD28, SDCBP, UNG, GATA3, IL33, OPTN, ATP1A4, CCDC8, BCAN, NFE2, EGR3, APH1A, TACR1, CSPG4, YAP1, LTBP4, VIL1, TRIP12, KIF3B, ABCA3, MGST3, NUP214, RAC2, MFGE8, WNK1, TMC8, MYO1D, NCR3, LRRC8B, HLA-DMB, RPL35, FKBP4, AP1G1, MMP25, TDP1, BIN1, VPS4A, TSPY2, BBS2, IVD, PSMB3, CHST12, AMY2A, MIB1, MAP3K5, NOTCH2, MCM5, E2F4, FOXF1, MAS1, EFNB2, RNF8, ANGPT2, KALRN, NCBP1, TFRC, FOXH1, CACNA1D, NFKB1, FGF1, CNKSR2, TNFRSF1B, RYR1, RAP1B, GCG, AQP3, TXN2, GLDC, IL1RAPL1, ATP2B3, AIM2, CTSG, RNF135, ANXA2, CHPF, TPRKB, S100A9, SMG6, RAI1, RHBDL3, FANCC, PAM, CYCS, CD80, PAK2, GATA2, XRN2, SNRPB2, PPP1R7, NCOA1, KIAA0753, RAP1A, MAN2A2, DEFB123, SEC24D, IGSF9B, DSCAM, LRRTM2, DHCR24, PKD1, HSPA1A, VPS11, FYN, RPL10, SCN10A, CAMK2N1, GABRG2, SLC5A8, OAS2, PRMT2, RHEB, ENPP1, ZBTB16, GNE, ITGA1, HMGN3, TMEM106B, SKI, MTHFD1, CALM3, USP18, HSPB1, EXTL1, ENO1, CXCL1, ACAD9, PIGT, CAPN1, HLA-DRB1, WNT7A, TNFRSF14, ACTN2, TRPC5, KCNMB1, STK4, PEX19, SACS, EIF4G1, MX2, ZFAND2B, CNP, UPRT, EIF2B2, PAFAH1B2, EFHB, GUCA1B, SH3BP2, PIK3CB, DOCK6, IL22, CYP1A1, HSPA1B, ALDOA, IL4R, MBTPS2, ITGB3, MRPL16, IAPP, GNAI2, CST4, GSK3A, RPL39, CCBE1, ZMPSTE24, NSUN2, MSTO1, PDGFC, LPIN1, CALR, SSX2IP, WNK2, CYLD, SOX8, MRPS18C, SMOC1, SLC25A23, SH3RF2, RORC, EPAS1, ANKH, CDKN1B, ERMAP, ABCA4, FOLR1, CANT1, JAK2, STK11IP, MAD2L1BP, WDR19, ZNF335, FGFR3, LAMA3, UCN, AP2B1, FGF2, STARD7, HS3ST3A1, UMOD, MUSK, IL19, HSD17B7, BLOC1S2, GPS1, TWIST1, PSMC1, MAD2L1, DNAJC4, RDX, ICOSLG, ECE1, IL1RN, PRKCD, COG2, GBF1, PPIB, RPLP0, SRGAP2, SIRT2, TMED5, ITGB1, GNB3, LRPAP1, SRPK2, EIF5A, NUP160, RFC2, SNTA1, LCK, CXCL12, SH3BP1, CTNNB1, STARD13, CLCN6, OTOP1, GNB2, SPIRE1, IFNG, UCHL1, ASAH1, CREB1, WNT7B, ADAR, POLR3H, KYNU, PIK3R5, AIPL1, HSPA1L, SERPINH1, SLC1A4, UBE2A, IRF3, GUCA1A, TMEM109, NRIP1, GAP43, JAK3, CDC14B, ABCA1, LBP, CDK5RAP2, COL1A2, DMPK, STK35, FAM107A, CDC14A, GOLGA4, WNT11, CDH1, PARD6G, HDAC4, PLOD1, NOG, PF4, SNRPN, PIAS4, YARS2, CARD8, LIMS1, ICA1, SGSH, ASXL1, RPL8, MTA2, TRIM54, HCK, CHD4, PIAS2, UBE2G2, FZD7, LIN7B, CNBP, SOX18, PLAUR, SCNN1B, ERCC6, CAMK2D, TRIM67, GPR143, GFI1B, ACTB, OXCT1, PAK1, SCT, KIAA0586, FER, CRTAM, USP15, CHMP1B, BACE1, SMARCA5, CASP2, RAP2B, CD81, XRCC3, CHCHD6, EMD, SLC6A16, BBS4, MT2A, STAG2, GSTM4, CTLA4, CPT2, PTPN22, PPP1R3A, PLD2, NHLRC2, CASP8, GLS, INSIG1, POPDC1, CCNF, SH3TC2, TFPI, DNTTIP1, CD6, ACTN1, NXN, MMD, PDE4D, HSP90AA1, PRPS1, ALG10, FUT8, GPS2, RBMX, ARHGEF10, HSP90AB1, ADAM9, TRIB3, DDX5, SMAD6, COLQ, RPL31, TFE3, TRIP11, F7, WDR26, STX1A, HOXC10, HEXB, NRP1, PLSCR3, P2RY1, IFIT5, TLR5, HNF4A, LEF1, MEGF8, ATG5, LGALS9, RPP25, FBN1, GART, TNFRSF19, GDAP2, GRB2, RBPJ, PLA2G12A, MMP2, PPARD, STXBP1, PRX, STK3, GDAP1, PRKACA, DACT1, BAK1, CRY1, SBF1, CD19, CREBBP, CAD, CXCR4, PRKD2, PPP2R5A, GNAI3, RELA, UBE2D3, PSMD2, CEACAM1, ZNF207, MEN1, CD3D, LDB3, IRS2, PROP1, NPHS2, TERT, USP7, GPR55, RRAS2, PLSCR1, SLC25A11, AP2M1, GAPVD1, SPAG16, PSMD4, OFD1, HYOU1, DNAJB2, CRHBP, DAPK1, CLEC4E, SPRED2, PASK, DYNC1H1, USP33, SYNE1, MAP4, DUSP16, WT1, CSAD, HABP4, MYO3B, ATP2B4, GABRA2, U2AF2, NAPA, SLC45A1, PLA2G4E, CPNE9, EFEMP2, BRSK2, SLAMF8, MUC4, MSX2, POLR3D, TRHR, IFIH1, PPARG, FZD9, PPP1R3B, CNIH2, BCOR, PKD2L2, NF1, PSRC1, C14orf39, ENTPD7, CALB1, KCNMA1, CAMK1, SLC25A20, POLG2, GAS1, CLCNKB, TSC2, GLP1R, PHGDH, DST, PFN1, PROC, IVNS1ABP, LMBR1, LTF, VAMP2, VPS25, AFG3L2, CASP9, EFNB1, GTF2H5, CLN3, RGN, PIGM, ALPK1, MAF1, TCF20, TBL1XR1, HLCS, HBD, STMN1, N4BP2, ALOX15, BANF1, TUBB, SLC44A2, TAX1BP3, PLSCR4, WDR45, FZD2, GRIN2A, FCGR3A, JUP, PKD2, NDUFC2, GNPTG, FXYD6, CYP26A1, RIOK3, NHLH2, CEP152, SLC26A6, IBTK, PGLYRP1, MAGEL2, IGBP1, GBP2, LSM10, MTHFR, CORO2A, SLC6A13, SQSTM1, CD36, MAK, CCL5, CHRNE, TBX18, KPNA3, GSTM1, CLTCL1, POLR2L, COL4A3, OPN5, EGFR, PEX14, DGCR8, WDR48, TGFB3, NHERF1, RPL12, EVC2, PYGL, GPR65, BCL2L12, AGTR2, SIM1, PDCL3, ELAC1, PTPRO, EP300, MAG, C2, VAC14, PYCR1, MYLK2, THBS4, MAGOH, CEP57, COX7B, HMGCS1, MKKS, KLRC1, PNKP, CRIP1, LDHA, MYOC, ID2, PHB2, VAX2, MCCC1, COL10A1, EEF1G, PLAC8, CAMK2B, TFAP2A, B3GALT2, TP53BP1, SLC37A2, KCNA6, USP8, C12orf57, KIF5B, TNNI3, DDI2, SLC7A7, THAP7, ODC1, CLEC7A, LAMB2, PPP1CA, MAFB, FOXC1, SETD1A, MASP1, PSMD11, TTC12, NEIL2, CD3E, PIK3CD, LIMA1, CNTN6, RTF1, PHLDA2, LIG1, WDR4, ATP1B2, ADAM18, FHL1, SLC25A12, DLST, POP5, CCNB1, PEX26, FBN2, POLR2B, SLC26A5, OCIAD2, SMAD3, NEK10, CDKL5, ERN1, FZR1, GNS, GSR, GANAB, GLA, TGFBR2, CNN3, CYSLTR2, TNFRSF10A, FKBP6, COL11A1, ACAD8, ITGA6, PACSIN3, MPP7, FGF20, SLC6A9, STXBP6, CEP290, BTK, ECHDC2, PIK3R4, CNTNAP2, SCD5, CRX, IFT52, ADAM17, KHK, INS, GDF15, FBXL14, CD58, CD34, PLAGL1, INPPL1, PDGFA, C4A, KCNJ2, POLR2J, ZNF25, GNPTAB, DMBT1, EPB41, FLNA, ARF6, PPP1CB, OR5B21, MAP2K5, TICAM1, ASAH2, ERCC5, FDFT1, GOLGA2, MFSD8, JARID2, ALG12, MXRA5, SHOX2, FUCA1, EREG, NPY2R, PFKFB2, UNC119, PTPRS, CHRNA7, CACNA1A, ARIH1, GP9, IL15, TERF1, FAT4, DERL2, BCL10, ISL1, DPYSL3, NPM1, MIF4GD, XYLT2, EXT2, PRICKLE2, PIK3R1, ZFP36L2, MMP11, ATXN3, ITK, COL12A1, CHMP2A, ODF2L, YTHDF1, PRSS3, TRIP4, RBM11, ATG4B, SCO1, TBP, PAF1, TPM3, CROCC, KRTAP10-4, GNMT, RC3H1, HOXB5, MRPL55, TPX2, CDYL, GPAA1, PSEN2, PRKCA, PGM5, CLEC4C, DKK3, COL9A3, CAPN2, MYOZ1, MS4A4A, SYNPO2, EXT1, CHD7, HINT1, IFT80, MAPK14, SMARCD1, GCH1, GLI3, NID2, BCL2, PKN1, SNW1, P4HB, GBA1, SLBP, MPPE1, GALC, SOCS5, MYLK, ARHGEF9, MYO5A, HBG1, CSNK1D, ALG9, ABL1, RAB18, MAP3K1, FLII, IL1B, CHD2, DRD3, ATP6V1G1, SNRPG, PDE2A, SEC61A2, SLC27A1, MRPL23, NEK1, LMNB1, EFHC2, GOT1, TLR8, PROK2, ZNF304, RNASEH2A, BAIAP3, CFH, SUCLA2, GPR174, TMEM108, MRPL47, PITX1, SOCS1, CDH2, TTBK2, BOLA3, PEAR1, DAG1, SEC23A, FAM76B, RP9, NR1H4, PGD, NGDN, FOXK2, CLK1, PIK3CA, ROCK1, YWHAG, NUBPL, IMPA1, CD276, TUBGCP2, PDXK, SDHA, SERPINE1, COL6A3, DEAF1, IL31RA, CHSY1, NID1, SIRT1, FLNB, NTHL1, DPH3, MTMR2, SFTPD, KIF13A, FOXJ1, IL12RB1, BAP1, RAD51C, KIF1B, CLN8, NR1H2, MAP3K8, PTPN23, ADPGK, BOK, CDAN1, BCL9L, PSMD10, AP4E1, SGCA, PARVB, SCN1B, OGT, NUP54, SOS1, TNC, CALM1, VPS13B, PIGR, MAML1, PPP2CB, BAG3, INPP5F, PRKAB1, TRERF1, GHITM, ZC3H12A, SLC18A2, DRG1, POLG, VASH1, CRIM1, SPN, GDF7, LTC4S, TPCN2, GHRL, MRPL27, MAPK8IP2, SAV1, PIN1, SSRP1, NNT, ESPL1, GTF2I, IGFBP7, MORF4L2, ADRA2B, DKK1, MDM2, SMS, AGRN, CHCHD4, WDR37, NUS1, HMGA2, FAS, DKKL1, PDLIM3, PTPN2, SETBP1, PABPN1, INPP5E, CD74, RAD51, FARS2, PKNOX1, GPM6A, PSMD1, IL7, ACADM, XYLT1, NGLY1, LACRT, WFS1, TMTC3, TBC1D10A, CRTAP, MUC1, NFKB2, ALOX12, CAV3, PTAFR, PARL, BMPR1A, OSBPL3, POLA1, EHHADH, IL21R, NOXO1, SCN5A, IARS2, FASTKD2, SDHC, CLC, RFC3, PDSS2, COX11, PPP1R11, AXL, NR3C2, BRCA1, LARP6, PLP1, TFDP2, ITGB1BP1, F12, CTSD, GP1BB, ARK2N, FFAR1, SLC25A28, STIM1, USH2A, SLC17A5, ARSA, PKD1L1, WRN, PEX10, ATG3, AGL, ELN, ODF2, SETX, MYH6, ALOX15B, CEP250, BECN1, PTPN6, ZNF148, DNAAF11, NDN, PLXNA3, PPM1E, SENP3, DRC4, NDUFV3, PHLDB1, CTSK, SLC11A2, IGFBP3, ZBTB7A, SLC16A9, MTSS1, CLEC12B, PDGFB, CLCN2, ICAM1, GAN, RARA, SMARCD2, XRCC6, FADS1, DUSP3, TTN, ALPI, PRKCI, MIF, TRPM4, POU3F4, IL4, DVL1, GATA4, MGP, CEP135, FAM20C, VDAC1, DSG1, ANAPC1, TARBP1, SORCS1, DHODH, POLD1, ARNT, PSMB1, GOT2, ETFB, GUCY2D, SOX12
